Paper: PMC13718085
Source: Rummagene, which extracts columns of genes from supplementary tables. Genes are given as human symbols even where the study used another organism, and not in the table's order.

Column: 12951_2026_4829_MOESM1_ESM.docx-0-Unnamed_0; 12951_2026_4829_MOESM1_ESM.docx-0-Forward_primer_5_-3
Genes (22): CD80, E2F1, IL10, DEPDC1, KIF20A, CCL2, APLN, GAPDH, CD86, PCK2, DUSP1, ARG1, CDK1, PTGER4, HMMR, PIK3CA, AURKA, JUND, BIRC5, CD163, MRC1, XDH
